Source: Rummagene, which extracts columns of genes from supplementary tables. Genes are given as human symbols even where the study used another organism, and not in the table's order.

Genes (334): ABCE1, ACAA2, ACACA, ACSL4, ACTN4, ACTR1B, ACTR2, ADSL, AGMAT, AGT, AHNAK, AHSA1, AIMP1, AIMP2, AKR1B10, ALDH18A1, ALDH1A1, ALDH1L1, ALDH2, ALYREF, ANPEP, AP1B1, API5, APOA1, APOA4, APOB, APOH, APOM, APP, ARPC4, ASGR1, ASNS, ATP5F1A, ATP5F1B, ATP5PF, ATXN2L, BCAM, BSG, C1QBP, C2, C5, CALM1, CALR, CALU, CAND1, CAP1, CAT, CCAR2, CCT3, CCT5, CCT6A, CCT8, CDH2, CEACAM1, CES1, CES2, CFB, CFI, CHID1, CLSTN1, CLU, CNP, CNPY2, COASY, COCH, COPA, CP, CPE, CPN2, CPVL, CTSA, CTSB, CTSC, CTSD, DCPH1, DCTN1, DDB1, DIAPH1, DKC1, DNAH11, DOCK2, DYNC1H1, DYNC1LI1, ECPAS, EEF1G, EEF2, EIF3B, EIF3G, EIF4B, EIF4G1, EML4, ENO1, EPB41L2, EPPK1, EPRS1, ERO1A, F10, FASN, FGB, FGG, FGL1, FLNA, FLNB, FN1, FTCD, FUCA1, FUS, GAA, GANAB, GAPDH, GART, GCN1, GDI2, GGH, GMDS, GNS, GOLPH3, GOT2, GRB2, GRN, GSN, H4C9, HDLBP, HEXA, HEXB, HIBADH, HK2, HMGCS1, HNRNPA3, HNRNPU, HP, HSD17B4, HSP90AB1, HSP90B1, HSPA4, HSPA5, HSPA8, HUWE1, IARS1, IDH1, IGF2BP2, ILF3, IMPDH2, IPO5, IQGAP1, IQGAP2, ITIH2, ITIH3, KIF5B, KLC4, KRT10, KTN1, LAMP2, LARS1, LASP1, LMNA, LRPPRC, LRRC1, LTA4H, LYZ, MANF, MAP4, MATN3, MATR3, MCFD2, MCM4, MDH1, MESD, MIF, MINPP1, MRPL12, MT2A, MTHFD1, MTTP, NARS1, NID1, NIPSNAP1, NOLC1, NOTUM, NPC2, NQO1, NRDC, NSF, NSUN2, NT5C2, NUCB1, NUCKS1, NUCLEOLIN, OLA1, P4HB, PAH, PAICS, PCSK1N, PCYOX1, PDIA3, PDIA4, PDIA5, PDIA6, PFAS, PFKL, PFN1, PGC, PGD, PHGDH, PKM, PLEC, PLOD1, PLOD3, PLS1, POFUT1, PPA1, PPIB, PPP4R3A, PRDX1, PRDX4, PRDX6, PRKAR1A, PRKAR2A, PRKCSH, PRKRA, PRPF8, PSAP, PSMB5, PSMB7, PSMC1, PSMC2, PSMC4, PSMC5, PSMC6, PSMD1, PSMD11, PSMD12, PSMD13, PSMD2, PSMD3, PSMD6, RABGGTA, RAD50, RAN, RANBP1, RBM25, RBP4, RELN, RNASET2, RPL10, RPL13, RPL14, RPL21, RPL28, RPL3, RPL4, RPL6, RPL7, RPL7A, RPL8, RPS11, RPS13, RPS14, RPS15, RPS16, RPS2, RPS23, RPS24, RPS29, RPS3, RPS3A, RPS4X, RPS6, RPS7, RPS8, RPS9, RRBP1, RUVBL2, S100P, SCP2, SDHA, SEC13, SEC16A, SEC31A, SERPINA3, SERPINA4, SERPINA5, SERPINE2, SERPINF1, SERPINF2, SERPINI1, SF3B1, SMARCC1, SND1, SPP1, SPTAN1, SPTBN1, SRP68, SRP72, SRRT, STIP1, SUB1, SULT1A1, TACO1, TAGLN, TALDO1, TF, TGFBI, TGFBR3, THBS1, TJP2, TLN1, TMSB10, TPM4, TPP1, TPP2, TPRKB, TRIM25, TXNDC5, UBA6, UBR4, UGDH, UGGT1, USO1, VARS1, VAT1, VCL, VCP, VSNL1, VWA1, XRCC5, XRCC6, YARS1, YBX1, YWHAE, YWHAG, YWHAH, YWHAZ, ZYX
Column: 12276_2018_120_MOESM5_ESM.xlsx-Supplementary_Table_S5-Unnamed_2
Caption: remaining DSPs, 145 were upregulated by oleate treatment, while 192 were downregulated (Supplementary Table **S5**)  Supplementary Table S5

Paper: PMC6076227
